Paper: PMC12237651
Gene lists read by software from the paper's tables and supplementary files (Rummagene). Names were converted to human gene symbols, whatever the organism studied; row order is not kept.

Column: fvets-12-1610218.nxml-Table_1-Gene_name
Genes (8): AQP1 AQP11 AQP3 AQP7 HSF1 HSF2 HSPA1A HSPD1
